Paper: PMC10864577
Source: Rummagene, which extracts columns of genes from supplementary tables. Genes are given as human symbols even where the study used another organism, and not in the table's order.

Column: fpls-15-1292365.nxml-Table_4-Pre-processing
Genes (6): CARS1, DCX, FLVCR1, KCNJ13, MITF, SFTPA1
